Source: Rummagene, which extracts columns of genes from supplementary tables. Genes are given as human symbols even where the study used another organism, and not in the table's order.

Genes (879): DGAT2, SAMHD1, SLC35F6, KLF9, TTC21B, PHLDB2, HLA-DMB, NIPAL2, REL, KCNJ16, SPECC1, ASB9, ENTPD1, VSNL1, GSTT1, GPER1, CDNF, MMAB, HMGCL, PPM1A, ZFP1, SCRN1, TESC, MMRN1, PRKAA2, PIK3R1, PRELP, UNC93A, TLR7, TNFRSF21, CCDC80, CYBRD1, AKAP6, RAC2, FAM162A, SLC22A15, JCHAIN, ADH4, DMGDH, TAS2R50, SLPI, PTPRB, CYBB, GAPT, F13A1, STMN2, SEMA3D, PANK1, SERPINH1, C4BPB, ACOX2, CNKSR2, FMOD, NR3C2, FBN1, FAM184A, FPR3, LRP6, FCGR2A, NR1H4, ELOVL7, DCK, CTSE, OXR1, MAP2K6, LAMA4, MME, ANXA1, MAOA, ADAMTS2, PLD1, PDGFRA, SULT1E1, CD200, HTRA1, CLDN14, MFAP4, IL32, NCR3LG1, SYDE2, UBE2L6, KLHL6, CCL19, RAP1GAP, ACMSD, PPT1, MTM1, ZBTB38, KCNN2, AASS, SULT1C4, NEO1, STK39, ADH6, CMBL, PDZK1IP1, SMIM19, VEPH1, PDGFD, ZMYND12, CFL2, LYZ, GPR146, KPNA2, KCNMA1, GLYAT, ORC2, TRAT1, DPT, PVALB, SRPX, NSUN6, PROM1, ASAP1, PACS1, COL3A1, LDLR, RTTN, IGSF6, EBP, CLIC6, COL1A1, HEY2, FBLN1, PKM, RCAN1, SLC17A3, GFPT2, PSAT1, C1QB, NMRK1, IDH1, EHHADH, SLC1A3, CLSTN2, SFRP5, ELOVL6, MAP1B, TACSTD2, BCO2, SLC22A25, SLCO3A1, TIMP1, PHGDH, LBP, NLN, PKDCC, FOLR2, RRM1, TNFSF13B, HLTF, IL7R, EXPH5, MPEG1, RAB3B, TTC36, CPVL, TGM2, CCR7, GPX3, EFEMP2, CD27, CLDN10, C3AR1, WWC1, KLHDC10, ABCG2, HK1, IRF8, ARK2C, LRRK2, TNFSF8, VTCN1, TSPYL1, CSTF3, GABRP, SLC17A2, CNTLN, SH3PXD2B, PLK3, KLHDC2, SH3YL1, LGALS9, SMPDL3A, LRRC7, ZG16, ADCY10, IGSF9B, CD163, LHFPL6, FAT1, MAMDC2, DDC, FNIP2, NFASC, IGH, JAM3, ALDH5A1, VSIG4, ENG, PAIP2B, HHIP, FBXO21, EFEMP1, KCTD12, TIMD4, RXFP1, TCTN2, GRAMD1C, BICC1, ZRANB1, GPC4, GPHN, KLF10, LCN2, CCR2, ADGRA2, CSRNP1, OSMR, KRT19, NTF3, MSN, YBX3, ACADSB, THY1, SLC44A3, ABHD10, ACSS2, MGP, KLF12, THRSP, GPAM, EPCAM, SCML1, FIBIN, SEMA3C, LIPH, CYP2C19, LPL, MMUT, GBE1, EVI5, SEM1, LDOC1, QDPR, EPB41L2, ITGB2, EHD3, CLCN5, GREB1L, MILR1, OVGP1, OLFML1, TLR5, CTNNA3, NRXN3, LTBP2, CRIP2, HSD17B13, EMP1, SELE, LAPTM5, HMGCR, ADAM28, C9orf72, MACROH2A2, LAIR1, RASSF3, WASF3, KLHDC1, SLCO1B3, EGLN3, HSD17B14, NAB1, CD74, SLC23A2, RGS1, SULF1, LGR5, RNASE1, HPRT1, GADD45B, MYADM, GGT5, ALDH7A1, ENOSF1, SPRY1, LPAR1, TYROBP, KCNJ3, TAPT1, FBXO32, SPP1, LGALS4, TMPO, ZFAND1, HK2, COQ3, CLDN11, OTUD1, SHISA3, OMD, THBS2, BACE2, CCL18, GPT2, ELFN1, SLC35C1, LGALS3BP, GPC3, EPO, IKZF1, CAPG, CD84, TMOD2, GLS, TPT1, CAV1, KCNJ15, SLC5A1, TUSC3, PTPRD, SLCO4C1, IL13RA2, PLP2, HSPB8, LBH, SRPX2, SRGAP1, SEPSECS, SMIM14, TAGLN, NAT2, S100A11, ITM2C, SOCS6, UPP2, GNE, BAG3, FBXL4, IFRD1, CYTH4, RASL11B, HMOX1, FAM3B, ITGB8, MYCT1, ITGA8, GET4, ALOX5AP, LGSN, RNASE6, TAGLN2, ADH5, DTNA, HYCC2, USP6NL, GALNT16, PLPP4, ACAT2, ABCA10, CD24, ANXA3, ACSM1, ITGAM, ZNF385B, MAPK10, TSPAN15, MMP9, OR10J5, RGS9, PLEKHM3, RUNX1T1, CROT, GNAI1, SLC3A1, SLC19A2, FMN1, SLC6A1, CA12, FRZB, CXCL2, PALS1, TIGAR, SELPLG, ETFRF1, CD53, SLC34A2, PLVAP, HLA-DPA1, HAAO, SPON1, PLK2, TRIB1, PDGFRB, TGFB1, IFI30, KGD4, GCLM, AQP1, BCHE, MTERF2, INSIG2, AGXT2, DHCR7, SEMA3A, CHRDL1, LAMB1, WASF2, PFKP, PCDHB15, HIBCH, TMSB10, ATP6AP1, VLDLR, TMED6, HAO1, DNA2, MUC6, ALDOA, PIK3C2G, PHLDB1, GBA3, OSGEPL1, ABCC4, ZSWIM1, EPHX2, ARHGAP1, B3GNT2, PLXNC1, PEA15, OAT, ZNF331, ANTXR1, H1-1, PDGFA, KLB, FSTL3, SORD, CFAP221, GAS2, WFDC2, ITGA6, BGN, ZYX, GMFG, HLA-DPB1, PRDM1, SLC16A10, POLR3B, NR4A2, DCN, CPED1, PTPN14, DAGLA, PIK3R4, ATP2B1, FKBP10, FST, ADA2, DEPDC7, COL6A3, OSBPL3, WDR72, TKFC, SPARCL1, FCER1G, HLF, TUBE1, HOOK1, CBR4, VWF, GXYLT2, SERPINE2, HLA-DQB2, DPYSL2, ARHGAP35, KRT7, ALDH8A1, FLNA, DNAJC12, ENPP5, PCOLCE2, CCDC3, PTGIS, EBPL, ITGA2, APH1B, SCD5, PRR15L, POF1B, C7, CTNND2, SNAI2, KRT23, PTP4A3, LSMEM1, CYP3A5, CLEC1B, SAMD5, PLCE1, NBEAL1, CES4A, N4BP2, MACC1, ALS2, COL1A2, DIRAS2, TMEM45B, SLAMF8, ATOSA, LBR, CYP4Z1, CCL28, RUNDC3B, MDN1, RGS16, GCFC2, PPDPF, STXBP1, BCL2L11, EPB41L4A, ITGAV, SVBP, GRAMD1B, IKZF3, SLC7A2, RCAN2, KLHL13, ATP2B4, FABP4, EHF, MOXD1, FAP, CCL21, NREP, IFI6, CHN2, ACVR1C, KDELR3, ALDH6A1, B3GNT3, RETREG1, SLC25A13, AADAT, AGMO, ADCY3, SMC6, ANK3, CITED2, GNMT, KLF11, NTN4, CACNA2D1, TMC4, IDI1, SERINC2, ANXA2, CDC26, VXN, AP1AR, RASSF4, AGPAT5, HES1, GCNT2, NAIP, FOXP2, DBI, IGFBP7, HOGA1, CMKLR1, ELOVL2, POSTN, TUBG2, AOX1, CYP51A1, CHI3L1, CCDC102B, STC1, ITGAX, LSS, CDH11, LGR4, POLE2, FRMD4B, C1orf198, SLITRK6, ISLR, NPNT, CD34, COL4A2, RND3, RERG, OGFRL1, SLC2A1, MMP2, SUGCT, ALDH1L1, GPR83, NPAS2, SUSD2, ABCC2, GRK3, C1orf162, TLR2, MTHFD2L, LARP1B, CMTM7, BBOX1, NDUFC1, MYOF, METTL24, EPHA3, ST3GAL6, SAMD12, ABI3BP, C21orf91, SPIC, TPGS2, ENPP2, P2RY13, PTGR3, ARHGEF28, GLIPR1, MAML2, MICU3, FBLN5, PLAT, TGDS, PGM2, GET1, IL20RB, PRKG1, MPLKIP, CACNA1C, CCND2, HKDC1, CD180, PLEKHA3, ZNF57, LGI1, SEZ6L2, HEYL, PHLPP1, ARRDC2, TIMP3, FERMT2, PAQR5, RAD54L2, AMPD1, C12orf75, ANXA5, IL1B, NQO2, OLFML3, TCIM, ABCA8, GJA1, ADAMTSL2, PDE3A, MYO5A, CYP2C18, CD68, GSTZ1, KYNU, F3, CFTR, APOBEC3C, MCAM, IDO2, RMND5A, GSAP, PIGR, RORC, SLCO1A2, UBD, DOK5, ETV6, RHNO1, SCG5, AKR1B1, RRAS, F13B, GRB14, PODXL, SLCO2A1, TBX15, FANCC, CPEB3, UGT2B7, CARD6, NEDD4L, SVEP1, STARD4, CA2, ASPA, GPRC5B, AADAC, SMOC2, ZDHHC13, ISYNA1, LAMA2, VGLL3, MCTP1, PCSK5, ABCA5, ACADS, VIM, SLC6A6, SNAP25, SLC28A3, AGL, HAO2, CHST4, TULP3, CSF1R, SLIT2, CLEC4M, NPC1L1, CHST11, TRIM55, IGF2BP2, VCAN, BCL6, ALAS1, GAS2L3, HSPB6, GPR34, ZNF844, CXCR4, PROS1, NFKBIZ, HCK, ZNF429, PDK3, TMEM204, CENPV, GOLM1, KDM7A, CDC14B, ARID4A, LEF1, COL4A1, THNSL1, C1QTNF1, HACD4, DBT, HMGCS1, GCH1, NCK2, SLC30A1, GSN, TNS1, NALCN, PMP22, SELENOM, DPYSL3, NUDCD2, SLFN13, ATP13A3, ITGBL1, ADGRG1, KCNAB2, TEX30, SRD5A2, SYAP1, RAPGEF4, TCF4, TIGD2, PIK3IP1, CLMP, SOD3, ZBTB18, GLT8D2, MPDZ, BMP10, ROBO1, EFNA4, HLA-DMA, C1QC, TMPRSS3, HECW2, SSTR1, SEL1L3, SLC7A6, SIRT1, FEZ1, PARM1, MTARC2, MITF, TNFRSF10D, LOXL4, ADGRE5, L3MBTL3, PDE1A, SLIT3, GALNT15, ATP11C, AKR1C4, ESRP1, GPCPD1, TMEM60, GIPC2, TMEM131L, SPINT2, CREB3L2, CYP39A1, ACADL, IQGAP1, ADGRG6, ENDOD1, ENPP1, CRYAB, AEBP1, ADRA1A, RALGPS2, GABRE, CMYA5, FCMR, PECAM1, PSD3, AIF1, LOX, UGT3A1, H2BC14, PODN, TENM1, RAB31, LTBP4, BMPER, GSTP1, DCDC2, OSBPL6, H3C11, ECM2, CREB3L3, GSTM5, SPINT1, NFE2L3, ST14, EEF1A1, GYG2, CYP3A43, CDH6, AKR1D1, NAV3, RHBDF1, LUM, FAM185A, PLXDC2, H2AC11, SOCS3, EPB41L5, FDPS, FRRS1, AKAP5, CSGALNACT1, ITPR2, MRPL20, PLCXD3, CDH13, SOX5, GPNMB, LRP10, INHBA, FAM221A, MFGE8, UPB1, LY86, DHRS2, NPY1R, LGALS3, LRRC1, TRPM7, CAPN6, HLA-DQA1, TMEM97, PPP1R1A, TMEM92
Column: Table_2.xlsx-Table_S2_DEGs_in_GSE45050-Symbol
Caption: total of 507 up-regulated and 399 down-regulated DEGs were retained ( Figure 5A and **Supplementary Table 2**)  DEG of liver cirrhosis from GSE45050 dataset  Click here for additional data file

Genes (48): CDC42, VIM, IRF1, FCGRT, CCL5, JUN, FYN, SOD1, HSP90AB1, PRF1, FOS, BST2, CD8A, SH2D1A, HSPA1A, HLA-DRB5, CCL4, CXCR4, IFNG, IL2RB, TYROBP, HLA-DRA, XCL1, ALB, CCL4L2, FCER1G, HCST, NCOR2, CCL3, GRN, RAC1, CD247, LYZ, TYMP, HLA-DMA, FABP5, MIF, HSPA5, TGFB1, SOCS3, RORA, HLA-C, KLRD1, CCL3L3, PRDX1, S100A11, IFITM1, GNLY
Column: Table_1.xlsx-Sheet1-Symbol
Caption: may play critical roles in the process of liver fibrosis ( Figure 4C and **Supplementary Table 1**)  IRGs of liver cirrhosis from GSE136103 dataset  Click here for additional data file

Genes (98): LCN2, APOBEC3C, ROBO1, RORC, PDGFA, ADA2, DCK, GMFG, SPP1, GPER1, HLA-DPA1, MMP9, CCL28, HLA-DPB1, CCL19, GNAI1, IL1B, CMKLR1, FABP4, SEMA3C, IL32, WFDC2, LTBP2, FAM3B, PDGFRA, ITGB2, CCL21, CDNF, SOCS3, HLA-DMB, PLXNC1, TPT1, IL20RB, TKFC, CLEC4M, CXCL2, HMOX1, LBP, C3AR1, OSMR, SEMA3A, BMP10, ZYX, TGFB1, STC1, SEMA3D, CXCR4, VIM, ITGAV, CTSE, SSTR1, NR1H4, TNFSF13B, LGR5, CSF1R, LTBP4, NEO1, NCK2, IGH, FCER1G, SEM1, INHBA, RXFP1, HCK, ACVR1C, CD74, TLR7, TNFSF8, CMTM7, RAC2, SLIT2, CCR7, ENG, PDGFRB, CCL18, HLA-DMA, TYROBP, IL7R, TMSB10, TNFRSF10D, IFI30, LYZ, TLR2, NR3C2, PDGFD, NFKBIZ, NR4A2, EPO, LGR4, TNFRSF21, PIK3R1, HLA-DQA1, SLPI, IL13RA2, CYBB, S100A11, NTF3, ABCC4
Column: Table_3.xlsx-Sheet1-Symbol
Caption: 5B . There were 103 overlapping IRGs between the ImmPort database and DEGs ( **Supplementary Table 3**)  IRGs of liver cirrhosis from GSE45050 dataset  Click here for additional data file

Paper: PMC9315064
